Source: Rummagene, which extracts columns of genes from supplementary tables. Genes are given as human symbols even where the study used another organism, and not in the table's order.

Genes (6): ATG12, ISG15, NEDD8, UBD, UFM1, URM1
Column: cr6b00737.nxml--Unnamed_0
Caption: this review. The Ubl’s, E1, and E2 for each Ubl family are presented in **Table 1**  Ubl’s and Their E1 and E2 in Human and Budding YeastE1UBA2/SAE1UBA3/NAE1ATG7UBA4UBA5UBA6UBA7

Genes (5): ISG15, NEDD8, UBD, UFM1, URM1
Column: cr6b00737.nxml--proteins_in
Caption: this review. The Ubl’s, E1, and E2 for each Ubl family are presented in **Table 1**  Ubl’s and Their E1 and E2 in Human and Budding YeastE1UBA2/SAE1UBA3/NAE1ATG7UBA4UBA5UBA6UBA7

Genes (5): ATG7, MOCS3, UBA5, UBA6, UBA7
Column: cr6b00737.nxml--proteins_in_1
Caption: this review. The Ubl’s, E1, and E2 for each Ubl family are presented in **Table 1**  Ubl’s and Their E1 and E2 in Human and Budding YeastE1UBA2/SAE1UBA3/NAE1ATG7UBA4UBA5UBA6UBA7

Genes (5): ATG10, ATG3, UBE2I, UBE2Z, UFC1
Column: cr6b00737.nxml--Unnamed_3
Caption: this review. The Ubl’s, E1, and E2 for each Ubl family are presented in **Table 1**  Ubl’s and Their E1 and E2 in Human and Budding YeastE1UBA2/SAE1UBA3/NAE1ATG7UBA4UBA5UBA6UBA7

Paper: PMC5815371
